Paper: PMC13175468
Source: Rummagene, which extracts columns of genes from supplementary tables. Genes are given as human symbols even where the study used another organism, and not in the table's order.

Column: pgen.1012145.s014.xlsx-Sheet1-Unnamed_1
Genes (70): ACAT2, APOBEC3B, ARL3, ATG10, BHLHA15, BLTP3A, BMPR1B, C1QL4, C4A, CASP8, CBX8, CCHCR1, CHMP2B, CLDN25, CNTNAP1, CXXC4, EFHD1, FLACC1, GGCX, H2AC4, H3C11, HLA-DPA1, HMGN4, HNF1B, HSD17B1, IRX4, IRX5, KLHDC7A, L3MBTL3, LIME1, LRP5, LRRC37A2, MAN2C1, MAT2A, MBNL1, MDM4, MLPH, MMP7, MPHOSPH6, NFKBIL1, NOL10, NPTXR, NT5C2, NUDT17, PLEKHM1, PM20D1, POLR1H, PPP1R14A, PPP1R18, PSORS1C1, RCCD1, RGS17, RNF5, RPLP2, RPS23, SNX32, SRGAP2B, SRGAP2C, STXBP4, TBX1, TMPRSS2, TPCN2, TRPM5, TSPO, VAMP8, VARS2, WDPCP, WDR45B, WTAP, ZNF404

Column: pgen.1012145.s015.xlsx-Sheet1-Unnamed_1
Genes (162): ACP3, ADAR, ADCY3, ARHGEF5, ARID5B, ATG10, BHLHA15, BLTP3A, BMPR1B, BRI3, BTN3A2, C9orf78, CASP10, CASP8, CAVIN1, CBX6, CBX8, CCDC68, CCDC88C, CCNT1, CDC42EP2, CENPO, CGGBP1, CHID1, CHMP2B, CLINT1, CRHR1, CRLF3, CTBP2, CTSW, CXXC4, DMBX1, DNMT3A, EEF1AKMT2, EFCAB12, ERICH2, EVX1, FAM162B, FGF10, FKBP8, FLACC1, FPR1, GAPT, GCDH, GEMIN4, GGCX, GMIP, GMPPB, GREB1, GSK3A, GSTCD, GSTM1, H2AC13, H2AC4, H3C11, HMCES, HMGN4, HMOX2, HNF1B, HOXA10, HOXA11, HOXA7, HSD17B1, IFNA8, IGDCC4, IL12RB1, IRX4, IRX5, JMJD1C, KCNN4, KLHDC7A, L3MBTL3, LAMC2, LIME1, LMTK2, LRP5, LRRC25, LRRC37A, LRRC37A2, LRRC3B, MAF, MAN2A2, MAN2C1, MAT2A, MBNL1, MDM4, MLPH, MMP7, MSMB, MUTYH, MYO9B, NAGLU, NBPF8, NICN1, NPTXR, NSUN4, NT5C2, PLEKHM1, PM20D1, POLI, POU1F1, PPP1R14A, PRSS16, PTRH1, QRICH1, R3HCC1, RAD50, RAD9A, RAPGEF6, RASSF6, RCCD1, RGS17, RHBG, RPLP2, RPS23, SAC3D1, SACK1C, SESN1, SF3B4, SIDT1, SLC22A2, SLC22A5, SLC7A14, SMCP, SNX32, SRGAP2C, SSBP4, SSTR3, ST13, STMN3, STXBP4, SUGP1, SYNJ2BP, TBX1, TCP1, TECPR1, TEF, TLCD3A, TMEM245, TMIE, TMPRSS2, TNFRSF6B, TPCN2, TRIM38, TRPM5, TSPO, TSSC4, TTLL6, UBE2E2, ULK3, UNC5C, VAMP8, VGLL3, WDPCP, WTAP, ZC3H12A, ZDHHC7, ZFP30, ZNF23, ZNF404, ZNF527, ZNF571
